Paper: PMC12098337
Source: Rummagene, which extracts columns of genes from supplementary tables. Genes are given as human symbols even where the study used another organism, and not in the table's order.

Column: Data_Sheet_1.PDF-0-Gene_name
Genes (14): NGFR, SLX1B, NPIPB11, HEY1, CDH13, MYH3, SLC16A8, IGF2, GNG2, ABCG1, DUSP2, PATL2, TMEM200A, SERF1B

Column: Data_Sheet_1.PDF-1-ENSG00000255126
Genes (20): DNAJC14, TRIM55, ACTA1, NPIPB12, SCX, SNAI2, SULT1E1, GOLGA8O, C5orf46, MMP9, UTS2R, WNT11, MESP1, TNFSF13, NICOL1, SLC30A2, PLAC9, NPIPB3, CSF1R, COMTD1

Column: Data_Sheet_1.PDF-3-GPM6A-DT
Genes (20): ZNF567, TVP23C-CDRT4, MYH11, ACKR3, RAG1, FANCB, SYNJ2BP-COX16, AMPH, ZC3H12D, MYH7, ESR1, TSTD2, FDCSP, PCARE, TIE1, OAS1, RSPO3, FBXL16, NPFF, UPK1B
